Gene lists read by software from the paper's tables and supplementary files (Rummagene). Names were converted to human gene symbols, whatever the organism studied; row order is not kept.

Genes (7): ZMPSTE24, TOR1AIP1, LMNB1, LMNB2, SUN2, NARF, LMNA
Column: ppat.1013873.s012.xlsx-lamin_table-Gene

Paper: PMC12818678
